Gene lists read by software from the paper's tables and supplementary files (Rummagene). Names were converted to human gene symbols, whatever the organism studied; row order is not kept.

Genes (446): PACC1, SERPINH1, DMRTC1B, SERTM1, PLSCR1, RUMY1, ME3, VEGFD, CDH22, USP31, SMIM11, PDP1, CHIA, AHR, TRIM73, CDC25B, FNDC5, UBE2QL1, KLF15, ESRRB, CKAP2, MLYCD, ESM1, TTYH3, OLR1, CLCNKA, CCKBR, CCDC149, FHIT, SALL4, LIPF, PLPP3, MINDY1, ACAT1, AUH, CFD, C22orf23, KRT80, UPP1, RAB3A, HK1, DPT, EEF2, CYB5R1, FAHD2B, MYRIP, DNER, SMIM38, CRY2, CLDN3, CCKAR, BIRC7, CLDN4, TYMP, STX12, TAF1D, PGA5, CKMT2, CADM2, CCN4, SLC60A1, ADGRF4, CLEC5A, UNC79, RAB11B, STK4, TNFRSF25, PGF, ASXL3, HOXC11, DGLUCY, TLE5, QDPR, ADAMTS13, BTD, XYLT2, BNIP3, FAM117A, APOC1, ALKBH5, INHBA, HTR1E, GABRD, GAMT, DIO2, CUX2, COL10A1, PHYHD1, DLST, STRA6, CCN5, THSD4, BAALC, SIGLEC11, WNT2, TMEM220, CHI3L1, PARP14, ADAMTS15, CPLX2, STRIP2, MDH1, TOP2A, LIF, PUS7, ATP8A2, FAM135B, ACADL, HOXA13, PLEKHH3, PM20D1, C16orf89, HADH, KCNMB2, ADAMTS12, THY1, FAM91A1, KIF1A, MGME1, RAF1, BAIAP2, PNPLA7, CST2, CDC7, STIM1, CADM3, ATPAF1, XPR1, TIMP1, MT1X, EMILIN3, ACAN, GNMT, CTXND1, CIRBP, TNXB, HOXC9, HEATR1, CBX3, FOXS1, KRT17, CKM, E2F3, RIMS3, PCSK2, MAL, SUCLG2, CENPF, COL8A1, CT83, TRPM2, ADAMTSL1, GCNT4, SFRP5, MEX3A, ADH1B, STAT1, ARRB1, ATP4B, GMPR, GAD1, ACTL6B, ASB11, TBC1D14, FCGR3A, ACADVL, NDUFAF1, SLC20A1, COQ6, MAOA, PCCA, ATF4, SMIM10L2A, COL11A1, PXMP2, ECI2, COMP, ADAM17, ATOH8, MSR1, GRIN2D, NDRG2, SHISA6, PGA4, EPHB2, FAM107A, ARHGEF37, HADHB, MYZAP, NSG2, CPA2, APOBEC2, ESRRG, CCR8, SCNN1B, PSKH1, DENND2B, PLP1, KLK6, KIAA1191, NR3C2, ACO2, GRIA3, RXRG, HRH2, MT1M, EPSTI1, SLC7A8, SNRPN, NIPAL3, ANAPC16, GRIA4, ASTN2, ATP5PF, RIMS4, SIK2, TMEM132C, GLUL, PGC, SLC1A2, HOXC10, RBL1, MOCS1, FAM110B, ERO1B, SLC25A42, RGMB, SMIM14, PERCC1, LRP8, TSPYL1, ALKAL2, MEST, CBFB, APLP1, ABCC8, NIM1K, MPC1, PLXNC1, PGM2L1, KLHDC2, APOC2, DCSTAMP, GPR155, LARGE1, BMP8A, KCNJ12, CHRNA1, MT-ND6, CLDN7, PINK1, ECT2, AVPR1B, RERGL, SEC14L5, ITGAX, CST1, SIDT2, LIPG, TMT1A, SFRP4, PGA3, C14orf180, MATN3, SST, ZNF467, B3GAT1, NCAM1, PRDX2, IVD, COX6B2, ECSIT, PKNOX2, SULF1, GPD1L, CYFIP2, RUMY2, PRIMA1, ATP11A, CWH43, ASAP3, SDS, GPX3, KCNE2, NPL, NKX6-2, KIF14, UBE2D1, OSBPL3, NFE2L3, GKN1, CAMK2B, GRIP2, PBXIP1, HTRA4, ADHFE1, FBXW4, HKDC1, CLEC3B, CDH3, APC2, LINGO2, MSL3, PIK3AP1, FBXL13, CTHRC1, VAMP2, CYB5D2, TRIM74, LCN6, PLIN5, SCUBE2, PLA2G7, EEF1A2, BGN, STX6, GKN2, BMP1, ALDH6A1, GPAT3, GSTM2, BMPER, AHCYL1, SPP1, TRMT6, PAIP2B, IGF2BP3, TM4SF19, LHPP, SVOP, TREM2, AJUBA, SLC25A4, GRIK3, PDILT, CACNA2D2, C13orf46, MYOM3, PTPRS, DMRTC1, FAP, PKD2L1, ARHGDIG, TOM1L2, GNG7, RELL2, SLC39A10, NR6A1, LIFR, LDHD, FAM162A, SELENBP1, LYVE1, HOXB9, MFAP2, PLCXD3, RTKN2, HOXC8, TNFRSF12A, CBLIF, MGAM2, OXTR, CRAT, RAP2A, OXCT1, GNAZ, FCGR1A, BHMT, CCNI, LEF1, MKNK2, HS6ST3, SH3GL2, WBP1, BLACAT1, ASB8, DHRS7, HOXC6, C4BPA, HOXA10, HOMER2, SCARA5, KRT24, TADA2B, F2R, ATP4A, KBTBD2, ETNPPL, PGRMC2, CITED2, TMEM8B, SCG3, TNFRSF11B, AQP4, EIF3L, ATP5PO, WBP2, ROGDI, PMEPA1, MICALL1, DPY19L1, ETFDH, ALAD, GPER1, HES2, ATP5F1A, CHGA, CORIN, NABP1, CLDN1, CEMIP, CGAS, CKB, STK32B, NDUFV3, SOSTDC1, MROH6, FRMD1, DDX27, VSTM2A, MDFI, DGKD, WDTC1, NTN4, ACACB, MMP11, GGCT, CD80, KCNJ16, THBS2, ETV4, TRIM50, ADAM12, ZNF385B, C3orf18, MTFR1L, ANLN, F2RL2, RPRM, HOXB13, RASAL2, ARHGAP24, PACRG, RBM12B, PLEKHG1, GFRA3
Column: Table_2.XLSX-Supplementary_Table_2-Unnamed_6

Genes (1632): PKN2, PLEKHB2, CCND1, C8G, TUFM, RPS8, USP54, PFKP, TMEM54, RPLP1, PPARD, PPP1R15B, ADH4, RPS15A, PPP1R12C, ENTPD8, IFI44L, ADAM9, GNG12, UMAD1, HLA-C, PRSS3, RAB1A, ETV6, PTPRN2, MUC13, RPL8, HTATIP2, IFIH1, SYNE4, TMEM127, GSTP1, MISP, EXOC6B, ATP5MC2, OOEP, HDGF, IGF2BP3, RGS2, C3orf52, NYAP2, MRPL11, C1QBP, LARGE1, MAP2K6, TMEM238, PAPSS2, SRD5A3, EEF1G, MCU, TAX1BP1, ZNF83, ETV3, CYP3A4, CLIC6, KPNA7, SLC45A4, CEBPG, GPAT3, PLXNB2, CBX4, CCDC186, RNF114, EEF2, VEGFA, CEACAM5, MFSD2A, SLMAP, COMMD6, CDKN2B, RPL35A, PLSCR1, CLDN4, PMP22, F3, ZNF525, CCND2, CLDN12, EHD4, MEIS2, ZNF618, IRF7, ABHD3, MVD, PAICS, PTK6, AGFG1, SLC6A14, KIAA1671, NEDD4L, SMAP1, TIMP2, NR2F2, SLC7A11, CCL25, RASEF, RPS20, EZR, PRKCZ, RETREG1, TMC5, CHST5, CTSE, IQCE, VAV2, EVI5, MMP28, CLNS1A, SYTL4, SP100, HERC6, CYP2C18, PCYT2, SLC30A7, RESF1, MMP7, VSIR, CASP7, VAMP8, EEIG1, SDF4, B3GALT5, B3GNT5, TSTD1, NFIA, NUPR1, PKP4, SLC7A7, SLC7A1, CDC16, FAM13A, MNMIP1, ARLN, SAMD9L, CLPTM1, ANKH, DNMBP, DOK4, NME2, IDI1, CDK6, AGAP1, IFI6, GFPT1, RPL23, PARD3B, IFIT3, CMPK1, PDGFA, SPIRE2, GPX2, RND1, KLF2, KIFC3, PVR, SPINT1, RPL12, ISG20, CAPN2, B4GALNT3, IDH2, HGD, ATP6V0A1, SCAF1, UACA, UBC, RBFOX2, NPLOC4, PDE4D, HHEX, ZNF587, RPS3, SMG7, RFC1, IL32, DGAT1, FER1L6, SPTAN1, JAZF1, RHOBTB1, DDX3X, SH3YL1, ERBB3, MGAM, ENTPD7, CLDN1, IGSF9, C12orf75, H1-2, CYP2C9, ATOSB, VRK3, KCNK1, SNU13, NPAS2, HELZ2, TEP1, POU5F1, RPL14, FOS, PACSIN2, ANPEP, CCDC97, COQ10B, MX1, REEP3, TBC1D4, SLC6A19, LONRF3, RBP1, GALNT5, MAFF, BCL11A, CD24, CD55, FCGRT, PTCHD4, BAIAP2L1, CFAP161, MTLN, R3HDM1, MS4A8, ARL5B, ESYT2, TMBIM6, RETSAT, PIK3R1, ATP5ME, RPL37, HSPG2, TOP1, NHP2, TFF1, SH3RF1, SLC36A1, RBM26, RPL36, DGKA, XDH, STK39, GNA11, STK17A, PLPP1, DUSP5, SAE1, PAQR8, IFRD1, TRANK1, VILL, EPHB2, MYOF, LYPD6B, BICDL2, F5, DDX60L, MAPKAPK2, MUC12, PCCA, EEF1B2, GPT, KMT2B, OGDH, MIF, ALPI, CST3, RPL11, NET1, TC2N, HSDL2, LMO7, TMEM63B, RPS25, ITCH, TOMM20, RPL35, SELENOW, LDLR, NECTIN2, FZD5, PLEKHH2, CYTH1, SIRT2, USH1C, MUC3A, RILP, SPPL2A, CDK11B, UQCC2, MAPK3, PYGB, ATP2B1, BLZF1, ACSL5, PTPRF, SCNN1A, DNAJC15, PCID2, MRPL12, ENTPD6, NR2F6, ENO1, SERPINB6, RIOK3, MOGAT3, GIPR, EPS8L2, ASH1L, FBXO32, PIP5K1B, LAMB3, SLC9A2, POF1B, NDUFV1, PSMC4, AVPI1, VDAC3, QSOX1, CCPG1, CCNL1, RIN2, TJP1, TAP1, RPL30, ATP1A1, MYO7B, PARK7, PEAK1, RALGAPA2, TMC4, PIM3, ACTB, TMPRSS2, TFPI, EMP2, SYNJ2, B4GALT5, ZNF552, CORO1B, NHSL3, PRSS22, PARM1, CRNKL1, CTSO, MRPL4, SMURF1, MYOM1, SDCBP, RHOU, KDM5B, PPP1R15A, CYBRD1, TP53INP2, CD68, COL17A1, NACA, SEC24A, GOLGA4, UBB, IFI27, SLC12A2, WDR83OS, NDUFB2, TAP2, SLC17A9, SIPA1L3, DDAH2, UCHL3, RRAS, PICALM, ERBIN, ZBTB7B, RPL17, EXT1, UBE2J1, MRPS33, PRKD2, IRF3, MCF2L2, TNS3, CCN2, RHOC, MAGI1, STAT6, SPATS2L, SCIN, RBP4, MICAL2, FAM50A, VNN1, H2AC6, PPARG, SEMA3B, CHURC1, KCNMA1, CLDN23, NQO1, ZFAND6, SI, GNAQ, SLC16A9, HSD17B2, RABGEF1, HES4, ARL14, ALDH1A1, NAPRT, CRY2, TIMM50, CEP170B, PLEKHG2, CDC42EP5, KCNK6, RHOB, EIF3G, SLC20A1, C19orf12, NOB1, NT5C3A, CD44, KLF6, EHBP1, TCIM, RNF19A, RPS23, VSIG2, BMP2, KRT8, SLC7A9, RPSA, RACK1, MYO1A, CPEB4, EFCAB14, OLFM4, UNC13B, TMPRSS15, TSPAN1, STOM, MYRFL, CDHR5, OS9, LMO4, STAT1, UPF3A, CEACAM1, HNRNPA3, NR5A2, TJP3, EDN3, RPS14, SLC27A4, POLR1D, STX7, TUBB2A, FBLIM1, MUC20, RPS24, MUC17, PRKCD, MAD1L1, DHRS9, GUCA2B, GSTO1, IGFBP2, TMSB4X, KAZN, PAF1, MEF2D, UPP1, SF3B5, TTC3, KRT18, SLC12A7, OXSR1, NFKB2, TBC1D1, NTN4, TPM4, SLC35C1, ZSWIM6, FBXO46, NFKBIB, IFIT2, LPIN2, PPDPF, RAP2B, SP110, CXCL16, LYST, ALPG, SESTD1, SLC28A2, RALY, RPS12, CLDN18, NR1H4, GDPD2, TFG, PRDX2, WDR43, HLA-B, CPD, TM6SF2, BIRC3, MUC2, MICOS13, GBP3, ITGB1, MRPS31, JDP2, GPA33, INSIG1, GUCA2A, MYO1E, ADTRP, APOBEC1, ST6GALNAC1, AGPAT2, ERRFI1, HINT1, TMEM14A, CDKN2A, IHH, QPRT, IRF1, NDUFAB1, REG4, DPEP1, IRAK3, SULT1C2, PLLP, TULP2, IBTK, HYCC2, IFITM2, RPS4X, OCEL1, PI3, ITPRID2, NCEH1, MRPS18B, CADPS2, KDELR3, PFKFB2, MSMB, KCNK5, NSA2, DYNLT3, DENND1A, RSL1D1, CXCL1, PTPRJ, THRB, POLD4, TLCD2, TM4SF4, TECPR1, RASSF6, RPS27A, CIDEC, LSM14A, DPH3, EIF4EBP1, ARHGAP35, YWHAZ, PLD1, CA1, KIAA0513, XRN2, SLC17A5, ZFAND2A, SLCO2B1, CTSD, MRPL21, B3GNT3, MTR, PDLIM5, KRT19, ASL, NT5C2, SWAP70, POP4, MAP4K3, PTGER4, P2RX4, CRYBG2, PDIA3, MALL, PA2G4, FRYL, NPM1, CEBPA, APRT, RIPK1, HPS5, RAP1A, GNGT1, SEMA6A, MAN1A2, OAS1, EPS8L1, LIPH, ABCD3, EGLN2, SMPD3, FLVCR2, RCAN1, BCAS1, RPL3, SRP72, FUT2, GLRX, RHPN2, CYTH2, EIF5A, TM4SF20, PTPRR, LAMC2, NCOA6, PARP12, PLAUR, MAP3K2, STK24, ABHD17B, ZNF714, SYAP1, TOR1B, CREB3L1, MARVELD3, ONECUT3, MST1R, SCAMP2, ABCG2, TIPARP, NEDD9, TNFRSF11B, MXD1, CHMP2B, RALGPS2, ITPKC, TYMP, GALE, WDR72, ZBTB43, TM9SF3, TDRD7, MIER3, ST13, RPL22, MRPS25, PLA2G4C, AKAP9, CADPS, RAB3B, MICU1, DEDD2, CYP2S1, DMAC1, PLEKHA7, RPS28, RPL36A, ARFGAP3, C4BPB, PDP1, PBX4, HMGCS1, ITGB4, CASZ1, BLCAP, DSG2, IL6R, RAVER2, PIK3CB, LHFPL2, TPT1, ZNF254, RPL5, ZFYVE28, CA2, EIF3E, TMCC3, NOL4L, ESD, FMO5, FHDC1, CASP10, EEF1D, PFDN5, ELF3, PEPD, FRY, ETS2, CPM, ALDOB, RANBP1, ERF, HBA2, NR4A2, PDIA4, RHOF, FOXA3, POLR2E, ONECUT2, EML2, FUOM, MLPH, NLRC5, HLA-E, ROR1, MT1X, CA13, CAB39, RNF103, ARPC1A, ACSS2, LMAN1, PHLDA2, NDUFAF8, OASL, LINGO1, LEAP2, CDKN1A, RFLNA, ZG16, ZNF787, OTUD7B, DNM2, FAT1, MAGI3, EDEM3, MOV10, TOMM22, RNPEP, RPL6, TAOK3, RPS2, HSH2D, MB21D2, AKR1C1, MAGIX, GMIP, CDC14B, IMMP2L, SLC16A3, CCT4, ZSWIM8, CD63, RHOA, PXK, MVP, HMGN2, CDC14A, OCLN, PHYH, MECOM, CEACAM7, CLDN2, MEP1A, HBEGF, HIGD1A, TPM1, SLC60A1, MACC1, NCOA4, APPL2, SECTM1, EPS8L3, GIPC1, MARCHF3, EFHD2, ZNF91, ARF1, MUC5AC, LAMA3, COBL, CDCA7, SLC9A1, TRIM15, VIL1, RNF213, TPD52L1, APOL1, CLDN7, EFNA1, PPIA, SAA1, PCDH1, KLF4, KRT10, PHLPP2, IL2RG, LCOR, PON2, KANK1, AREG, MAL2, GALNT7, MAP3K8, TRIM31, CYP3A5, APOL6, BAIAP2L2, CLTB, ARPC1B, RAI14, BPNT1, MYEOV, SLC25A25, HSPA5, CHMP4B, GTPBP1, XIAP, MZT2B, METRN, SYTL2, USF2, CAPN9, KDELR2, SLC38A1, ZNF28, RPS10, MBOAT7, PHB2, ABHD12, OAS3, PNPLA8, COMT, TNFRSF1A, ARHGEF18, RPS9, CLIC5, TIAM2, STEAP1B, RPS29, SQSTM1, CAP1, TMEM163, MAP1LC3B, RPL23A, MGST2, TGM2, GUCD1, DDRGK1, SEMA5A, LENG8, EBPL, CCDC68, ABHD11, UQCRC2, EPCAM, ZZEF1, DENND5B, NAMPT, WDR1, PPP1R1B, C1QTNF12, RPS3A, CA8, PRSS21, CDC42BPA, CERS2, PIK3C2G, FNBP1L, GSN, LRRC1, RPL22L1, OPA3, ARHGEF16, BPIFB1, ARHGAP27, CCDC107, INAVA, IFI30, NHERF4, FLVCR1, RDH13, SETX, NSMCE1, CXADR, ARHGAP42, MYO15B, APOA1, AFDN, LIPF, ABCA12, GFOD1, SLC2A10, MDM2, RPL24, PPP1R14D, TMEM117, SDCBP2, CNKSR3, AOC1, MUC1, CTSS, BTNL3, DAPK1, CAMK2N1, CABLES1, CEMIP2, NEU1, SMIM24, SLC6A8, PARD6B, TMEM45B, SURF4, RPL37A, PLCD3, STEAP4, TMEM38A, POR, MYO6, GBA2, KCNN4, PLA2G2A, RPS5, HMGB1, ERGIC1, SUPT5H, KRT20, SLC67A1, GADD45GIP1, CYTH3, SACK1E, BTBD9, RPL9, MIA2, SLCO2A1, TPM3, AHCYL1, ILF3, TMEM256, BAMBI, AKAP19, RPL38, ABCC1, CORO2A, KLF3, TJP2, PIK3R3, GSTA4, TSPAN8, ACHE, ILRUN, RFK, LRRFIP1, RNF24, SUGT1, CD99, TMEM220, SNRK, CALML4, EML4, FUT3, SYBU, EIF3D, SPAG9, ALAS1, BTF3, TICAM1, B2M, GLTPD2, TPMT, P4HB, UQCRB, SPRR3, ITPK1, CPVL, NR3C2, APOA4, SPTBN1, KIF3B, ZFAND3, ANKRD36C, VCP, CRY1, TCF7L2, PLOD3, COX17, NR4A1, FHL2, GALNT4, PPP6R1, ISG15, RRAGC, ARHGAP26, CACFD1, NRP1, FAM120A, DUT, CYP51A1, CD2AP, NAA38, TATDN1, TRAP1, TRIB2, FRK, CDCP1, HK2, IMPDH2, LSR, MYL12B, IQGAP2, ANXA11, SLC9A7, RPL13, CGN, ZG16B, MACF1, CTNNA1, SEMA6D, GK, MRPL1, AHR, VASP, C19orf33, RAB8B, PRSS12, SGK1, MYL6, MDH1, ARPC5, SOX13, ACTN4, MYO5B, KREMEN1, DAG1, CD151, ANP32B, CYSTM1, MAX, FXYD3, MCL1, ABHD2, GALNT6, HNRNPA1, PSENEN, SAMD9, GNB1, CALML3, TNIP1, GADD45B, BAK1, HLA-A, AKR1B10, RPL26, STMP1, FGD4, ITPR3, MUCL3, HLA-DQB1, PIGR, TRIO, XKR9, EFNA5, TOX3, TMBIM1, LGALS3BP, HOXB7, SNRPF, CCNYL1, TSPAN13, GBP1, RAP1B, SAT1, PARP14, CAMK2D, S100A13, SASH1, LARP4B, DUSP4, BHLHE41, PLXNA3, SMPDL3A, TIMM13, ATF3, ABTB3, RAB7A, MAP3K13, PSORS1C1, ST14, AZGP1, GNAS, DNAJC5, DARS1, TACC2, HPGD, PTPRH, DUSP1, GMDS, CXCL17, PRR13, RPL10, MTHFR, TPK1, ATP1B1, S100A6, JAK2, DAPL1, CEL, SERINC2, C19orf53, IRAK2, C11orf86, TMEM184A, RSL24D1, HMGN1, HLA-DRA, RPS6KA1, OTOP3, KIF16B, MIGA2, TRAK1, PLAAT3, PARP9, BBC3, EIF2AK3, TUBA1C, SNRPD3, ASCL2, HYOU1, MYO18A, NDUFA3, SPAG1, RPS13, PLIN2, SH3BGRL3, MRPL40, LPP, PITPNM1, PGPEP1, XAF1, GPCPD1, PLAAT4, GULP1, SEC24D, OSBPL2, RPL39, SH3KBP1, C1orf21, SMIM31, ACE2, IFI27L2, TOMM7, RPLP0, DSG3, SMCO4, BEND7, SLC22A23, SPINT2, ARID5B, NFKBIZ, SMCHD1, TTC7A, IFIT1, NSMF, RPS15, SLC37A1, PAG1, TXNL4A, IFI44, AAK1, TAF1D, PLEKHA8, RPL18A, F11R, MACROD1, PLCL2, FOSL2, C1orf116, JOSD1, COX4I1, HMGN3, SCN2A, PSAP, SERBP1, CCL28, TENT5A, CEP350, SNAP23, DENND1B, KYNU, PELI2, SLC6A20, TNFRSF21, C3, HDDC2, NHERF1, PRSS8, PLEKHA6, DOCK1, MAST2, HDHD3, DIAPH1, KRAS, TTC28, KIF13B, CBLC, ABCE1, PLAC8, OPTN, RHEB, LPAR2, ANKRD27, CLMN, LRP10, IRF9, RPS6, NUDT4, SLC2A13, ACER2, IRS1, ERLN, CEACAM6, RPL7, NPC1, HHLA2, USP18, PPP1R14B, PHPT1, NOSTRIN, ATP5MG, RANBP17, SUN1, SELENOP, CPXM2, MDK, CRIP1, RNASEH2B, CAPN5, GKN1, CYP2C19, EIF4B, ATP5F1A, RAB4B, CDK11A, MFAP3L, H3-3B, ADGRE5, LMTK2, CBLB, IPO5, UBA52, CTBP2, HKDC1, RMC1, RPS21, OXA1L, FAM3C, AHNAK, ZNF274, KDELR1, ZNRF3, ZNF394, RPL19, TFCP2L1, INF2, NUBPL, MEP1B, YBX3, BCAS4, SMIM5, MUC4, PIAS1, GAS6, SHROOM3, TBC1D23, CTSZ, ALS2CL, CNST, RPL15, SLC41A2, CD82, CSRNP1, SEMA3E, MYO1D, DDX60, LSM7, YAP1, ZFP36, AHCYL2, GRK5, BLVRB, MYADM, EPN1, JUN, MRPS34, ANTXR2, ADGRF1, ZNF765, SRGAP1, SLC25A24, ARHGEF5, DHDDS, BCL2L15, HNF4G, MAFK, EIF3L, B3GNT7, H2AJ, SP140L, MOGAT2, FUCA1, MIDN, RASSF7, COX7C, FOXO1, RPL10A, NUCLEOLIN, HLA-F, PLS1, MRPL57, DEPP1, RSAD2, MGLL, LDHB, STK17B, GPATCH1, NFE2L2, TFPT, NOSIP, ZNF331, CRPPA, CHMP1B, GGH, PCK1, PYCARD, SAA2, EPS8, NAP1L1, MMP14, AGMO, PRKCA, CCT8, ACER3, TM4SF5, DTX3L, S100P, TBC1D8, CMPK2, CHFR, ZNF217, DST, EHBP1L1, NT5E, TP53I11, CDHR2, LGALS3, SRPK2, MMP15, FLNB, TXN2, VSIG1, GUCY2C, COX6B1, MRPL16, JUP, TMEM160, ABCC5, TECR, SLC26A3, EIF1, GRIN2D, PRKDC, METRNL, TRNP1, SIPA1L2, PXN, ADH1C, HSP90AB1, ATP13A1, LGALS4, MED29, MIA, FAM107B, DAPK2, F2RL1, RREB1, PAK4, TSPAN15, TRPV3, EEF1A1, TRMT112, MYH14, PHB1, SNX13, SEC23B, GALNT3, STARD4, PTTG1IP, NCKAP5, FAU, TINAGL1, CAST, SNX9, RPS18, ADGRG6, UGCG, RBM42, FHIT, KLK8, PXDC1, MAZ, SCRN1, CFAP68, SDC4, SAMD4B, DPH6, ASS1, RPS7, ACSL3, RELB, NDUFB11, RPLP2, MACIR, TMEM205, PNPLA2, PABPC1, GOLM1, ATP5PO, ETNK1, ICA1, ASAP2, CALR, SLC25A6, NAPA, RPL29, AGR3, GTF3A, FEM1C, STS, NDUFA11, TLE1, RPL4, RPL41, TRIM36, GARRE1, ATP13A4, AKAP13, PTP4A2, TSPAN6, PARP1, CCDC71L, EMC10, DNAJC1, RPL21, ABLIM1, EIF3F, SBDS, COXFA4L3, MZT2A, APOB, TMTC1, EYS, BST2, ZNF585A, HILPDA, DCLRE1C, ANXA2, IGF2BP2, GPD2, PLEC, EIF3H, SLC15A1, BNIP5, PGCKA1, CHKA, SERTAD1, GLIS3, GPRC5A, UBE2L6, GOLGB1, RELL1, IGFBP3, MOB3B, AK1, PLK3, RAN, SMIM22, HDAC9, RIGI, OAS2, JUND, TMEM134, CAPN8, TSLIG3C, TRPM4, ABHD17C, LPGAT1, SHOC2, RPL31, ANKRD13A, CCDC73, NPSR1, MLEC, TRIM56, ZNF701, MTUS1, SLC30A10, ZNF438, WASL, SRC, RCN1, RABGAP1L, SGMS2, MRPS27, PIWIL1, GRIP1, ARHGDIA, SERTAD3, RGS7, CREB3L3, SLC35A3, SHKBP1, LY6D, GDA, UQCR10, TUBB4B, RPL32, SERPINE1, UNC5B, AGR2, SLC28A1, NR0B2, GLCCI1, CD164, FA2H, ITPKA, APOC3, NME1, RARRES1, GCNT3, C2CD2L, BCL10, ARF4, ABTB2, INPP5A, CAPZB, BCL2L1, RPN1, CTNND1, PLAAT2, RPL34, APLP2, SUMO2, ARHGAP21, CIRBP, LYN, CHP1, TAF15, TSPAN3, ARHGAP6, ATP5MC1, RBM47, SLC9A3, INSR, CHMP2A, PRXL2B, SATB2, KMT2C, VPS37B, RABAC1, PC, RBMX, RPL27A, SLC4A4, CIDEB, FRMD3, BTNL8, FNDC3B, CALM3, FABP2, LASP1, C1GALT1, FCGBP, FOSB, RAB11FIP1, N4BP2L2, SUCLG1, MYCBP2, PLEKHG1, PTMA, PSCA, ZNFX1, LGR4, ENPP4, RNASE1, TFF2, SLC44A4, NUCB1, ARHGEF11, RNF43, LRRFIP2, SYTL1, NBL1, RPL7A, CATSPERB, RPL13A, FREM1, JPT1, DUSP8, PDK4, RPS17, AP2A1, INPP4B, PITX1, LATS2, ANXA10, RRBP1, FAM171A1, TUT4, SMIM19, DAZAP2, RPL27, NR1H2, ACBD5, CTNNB1, STBD1, GSK3A, LIMA1, GKN2, ATRN, LPCAT4, DACH1, ALDH7A1, EEPD1, SDR16C5, RPS27, ARHGAP12, LLGL2, MUC5B
Column: Table_3.XLSX-Supplementary_Table_3-Unnamed_6

Genes (29): CLDN1, KRT15, S100A9, MAFB, ADM, CLU, SAA1, NFKBIA, KRT14, NFKBIZ, CCL2, NCOA7, SERPINE1, TACSTD2, LAMC2, HLA-DRB1, NDRG1, SLC2A1, BHLHE40, ZFP36, LY6D, KLF6, PHLDA1, PLAUR, ZFP36L2, CD74, BNIP3, CXCL10, DDIT4
Column: Table_4.XLSX-Supplementary_Table_4-GEP_gene_sets

Genes (200): SLIT2, THBS2, PMEPA1, P3H1, MMP1, JUN, SERPINE2, TGM2, SLC6A8, MSX1, SDC1, LAMC2, VEGFA, ADAM12, MYLK, THBS1, COL6A2, HTRA1, PLAUR, IL6, VCAM1, FN1, SGCD, SLIT3, TNC, BGN, GPX7, SFRP4, MAGEE1, CDH11, COL1A2, LAMA3, COMP, PCOLCE, TNFRSF12A, LOX, BMP1, ITGB5, COL5A1, CXCL1, SGCB, PRSS2, SERPINE1, EDIL3, CD59, TNFAIP3, ANPEP, IGFBP2, LOXL2, IL15, FSTL1, SFRP1, PDLIM4, CRLF1, TIMP1, SPARC, MMP2, GAS1, CALD1, CTHRC1, CXCL12, PTX3, DAB2, VIM, COL5A3, TPM1, PFN2, WIPF1, TIMP3, NT5E, GREM1, ACTA2, FGF2, FSTL3, APLP1, GPC1, ABI3BP, FAS, POSTN, SNTB1, IL32, COL16A1, SGCG, CDH2, COL7A1, ECM2, COL5A2, DPYSL3, BDNF, CAP2, LAMC1, FZD8, FERMT2, VCAN, OXTR, LRP1, FBN2, GJA1, PLOD3, RHOB, VEGFC, LGALS1, COL4A1, MCM7, MMP14, RGS4, GEM, TGFB1, COL3A1, COL8A2, NTM, NNMT, CXCL6, NOTCH2, ELN, TNFRSF11B, COPA, ITGA5, COLGALT1, FUCA1, LAMA2, PMP22, AREG, SPOCK1, TFPI2, PLOD1, SCG2, CCN2, COL11A1, SDC4, FOXC2, FBLN1, DCN, COL6A3, TPM4, BASP1, CDH6, THY1, PPIB, GLIPR1, PTHLH, SAT1, TAGLN, IGFBP4, MYL9, EMP3, CCN1, FBLN5, LUM, CALU, PDGFRB, NID2, GADD45B, IGFBP3, FAP, ECM1, QSOX1, ITGA2, DST, PLOD2, SPP1, TGFBI, TGFBR3, TPM2, COL4A2, MATN2, CADM1, SERPINH1, DKK1, INHBA, MXRA5, ID2, EFEMP2, SNAI2, MFAP5, LOXL1, LRRC15, PRRX1, PVR, MGP, LAMA1, COL1A1, MMP3, CD44, ITGB1, PCOLCE2, ENO2, WNT5A, COL12A1, CAPG, FLNA, ITGAV, CXCL8, MATN3, FBN1, MEST, GADD45A, FMOD, FBLN2, ITGB3
Column: Table_4.XLSX-Supplementary_Table_4-Unnamed_1

Genes (30): ALDH1A1, GPX2, FTL, DAPL1, ADH7, NTS, KRT13, AKR1C3, AKR1C1, BNIP3, KRT19, CXCL14, DST, KRT5, ALDH3A1, AKR1C2, ADM, CD9, GSTM3, GSTA1, COXFA4L2, GSTM2, IGFBP2, DDIT4, GSTM1, IGFBP5, PGD, CES1, AKR1B10, KRT15
Column: Table_4.XLSX-Supplementary_Table_4-Unnamed_2

Genes (28): ID1, CXCL14, KLF6, NCOA7, KRT15, NR4A1, ELF3, CCN1, ATF3, HES1, CLDN4, FOS, EGR1, FOSB, HSPA6, ZFP36, NFKBIA, TNFAIP3, HSPA1A, ZFAND2A, CXCL8, DUSP1, ETS2, MYC, HSPA1B, BTG2, DUSP2, JUN
Column: Table_4.XLSX-Supplementary_Table_4-Unnamed_3

Paper: PMC12436273
